Gene lists read by software from the paper's tables and supplementary files (Rummagene). Names were converted to human gene symbols, whatever the organism studied; row order is not kept.

Genes (42): ADNP APC ARID1A ARID2 BRCA1 BRCA2 CARMIL2 CBL CHD3 COL5A2 COL9A2 CUBN CWF19L1 DNM1 FBN1 FTSJ1 GAA HTRA1 KANSL1 KAT6B KMT2D L1CAM MYBPC3 NF2 OCRL PHIP PIGQ PKD1 PKD2 PLS3 PMM2 POLE PSMD12 SCN5A SIN3A SMAD3 TLK2 TRPM6 TTN USP7 VHL WDR62
Column: 439_2023_2624_MOESM2_ESM.xlsx-SupplementaryTable1-Gene

Paper: PMC11976748
